Paper: PMC12782256
Source: Rummagene, which extracts columns of genes from supplementary tables. Genes are given as human symbols even where the study used another organism, and not in the table's order.

Column: KJM2-42-e70098.nxml-TABLE_1-Gene_name
Genes (5): ATP7B, GAPDH, RBM15, SRSF1, YTHDF3
